Paper: PMC8495954
Gene lists read by software from the paper's tables and supplementary files (Rummagene). Names were converted to human gene symbols, whatever the organism studied; row order is not kept.

Column: 13229_2021_465_MOESM1_ESM.xlsx-Data-Genes
Caption: use of multiple data sources to define potential ASD genes. First, we used the **1**  Additional file 1: Table S1. List of genes used for the analysis of potentially damaging SNV
Genes (594): ABCC9 ABCD1 ACSL4 ACTB ACTG1 ACTL6B ACVR1 ADAR ADNP AFF2 AFF4 AFG3L2 AHDC1 AIFM1 AKT3 ALDH18A1 ALG13 ALX4 AMER1 ANK2 ANKH ANKRD11 AP1S2 AP2M1 AP2S1 ARCN1 ARHGAP31 ARHGEF6 ARHGEF9 ARID1A ARID1B ARID2 ARSL ARX ASH1L ASXL1 ASXL2 ASXL3 ATAD3A ATN1 ATP1A1 ATP1A2 ATP1A3 ATP6AP2 ATP6V1A ATP6V1B2 ATP7A ATRX AUTS2 BCAP31 BCL11A BCL11B BCOR BCORL1 BPTF BRAF BRPF1 BRSK2 BRWD3 CACNA1A CACNA1C CACNA1D CACNA1E CACNA1G CACNA2D3 CAMK2A CAMK2B CAMK2G CAMTA1 CASK CBL CCDC22 CCDC78 CCND2 CCNK CDC42 CDC42BPB CDH15 CDH2 CDK13 CDK19 CDK8 CDKL5 CDON CELF4 CERT1 CHAMP1 CHD1 CHD2 CHD3 CHD4 CHD7 CHD8 CHRNA4 CIC CLCN4 CLCN6 CLIC2 CLTC CNKSR2 CNNM2 CNOT1 CNOT3 COG4 COL4A1 COL4A2 CORO1A COX7B CREBBP CSNK2A1 CSNK2B CTBP1 CTCF CTNNB1 CTNND2 CUL3 CUL4B CUX1 CUX2 CYFIP2 DCX DDX3X DDX6 DEAF1 DEPDC5 DHDDS DHX30 DIP2A DIP2B DKC1 DLG3 DLG4 DLL1 DMD DMPK DNM1 DNM1L DNMT3A DPF2 DPYSL2 DSCAM DYNC1H1 DYRK1A EBF3 EBP EED EEF1A2 EFTUD2 EHMT1 EIF2AK1 EIF2AK2 EIF2S3 EIF3G ELAVL3 EMC1 EMX2 EP300 EZH2 FANCB FBXO11 FBXW11 FGD1 FGF12 FGF14 FGFR1 FGFR2 FGFR3 FLNA FMR1 FOXG1 FOXJ1 FOXP1 FOXP2 FRMPD4 FTSJ1 GABBR2 GABRA1 GABRB2 GABRB3 GABRG2 GATAD2B GCH1 GDI1 GFAP GIGYF1 GJA1 GJC2 GK GLI2 GLI3 GLUD1 GMNN GNAI1 GNAO1 GNAS GNB1 GPC3 GPC4 GRIA2 GRIA3 GRIA4 GRID2 GRIN1 GRIN2A GRIN2B GRIN2D H1-4 H4C3 HCCS HCFC1 HCN1 HDAC4 HDAC8 HDLBP HECTD4 HECW2 HESX1 HIVEP2 HK1 HNRNPH1 HNRNPH2 HNRNPK HNRNPR HNRNPU HPD HPRT1 HRAS HSD17B10 HUWE1 IDS IFIH1 IGBP1 IGF1R IKBKG IL1RAPL1 IQSEC2 IRF2BPL ITPR1 JAG1 JARID2 KANSL1 KAT6A KAT6B KCNA2 KCNB1 KCNC1 KCNC3 KCNH1 KCNJ11 KCNJ6 KCNK4 KCNMA1 KCNN3 KCNQ2 KCNQ3 KCNQ5 KCNT1 KCNT2 KDM1A KDM3B KDM5B KDM5C KDM6A KDM6B KIAA0232 KIDINS220 KIF11 KIF1A KIF2A KIF4A KIF5C KLF7 KLHL15 KMT2A KMT2B KMT2C KMT2D KMT2E KMT5B KRAS L1CAM LAGE3 LAMP2 LAS1L LDB1 LMNB1 LMNB2 LRP2 LRRC4C LZTR1 MAB21L2 MACF1 MAF MAOA MAP1A MAP2K1 MAP2K2 MAP3K7 MAPK8IP3 MAST1 MBD5 MECP2 MED12 MED13 MED13L MEF2C MEIS2 MID1 MKX MN1 MORC2 MSL3 MTOR MYCN MYH3 MYH9 MYT1L NAA10 NAA15 NACC1 NALCN NBEA NCOA1 NDP NDUFA1 NDUFB11 NEDD4L NEXMIF NF1 NFIA NFIB NFIX NHS NIPBL NKAP NKX2-1 NLGN3 NLGN4X NONO NOVA2 NR2F1 NR3C2 NR4A2 NRAS NRXN1 NSD1 NSD2 NSDHL NTRK2 NUP155 NUS1 OCRL ODC1 OFD1 OGT OPHN1 OTC OTX2 PACS1 PACS2 PAFAH1B1 PAK1 PAK3 PAX5 PAX6 PAX8 PBX1 PCDH19 PCGF2 PDE4D PDHA1 PGK1 PHACTR1 PHF12 PHF2 PHF21A PHF6 PHF8 PHIP PIGA PIK3CA PIK3R2 PLP1 PLXND1 POGZ POLA1 POLR2A PORCN POU3F3 PPM1D PPP1CB PPP1R12A PPP1R9B PPP2CA PPP2R1A PPP2R5D PPP3CA PPP5C PQBP1 PRKAR1A PRKD1 PRPS1 PRR12 PRRT2 PSMD12 PTCH1 PTCHD1 PTDSS1 PTEN PTK7 PTPN11 PUF60 PURA QRICH1 RAB11A RAB11B RAB39B RAC1 RAC3 RAD21 RAF1 RAI1 RALA RARB RBFOX1 RBM10 RBPJ RERE RFX3 RHOBTB2 RIT1 RLIM RNF113A RNF13 ROR2 RORA RORB RPL10 RPS19 RPS23 RPS6KA3 RRAS2 SALL1 SAMD9 SATB1 SATB2 SCN1A SCN1B SCN2A SCN3A SCN8A SET SETBP1 SETD1A SETD1B SETD2 SETD5 SHANK2 SHANK3 SHH SHOC2 SIK1 SIN3A SIX3 SKI SLC16A2 SLC1A2 SLC25A24 SLC2A1 SLC35A2 SLC6A1 SLC6A8 SLC9A6 SLC9A7 SMAD4 SMARCA2 SMARCA4 SMARCB1 SMARCC2 SMARCD1 SMARCE1 SMC1A SMC3 SMO SMS SNAP25 SNRPB SON SOS1 SOX10 SOX11 SOX2 SOX3 SOX4 SOX5 SOX6 SPAST SPECC1L SPOP SPRED1 SPTAN1 SPTBN2 SRCAP SRPRA SRPX2 STAG1 STAG2 STX1B STXBP1 SUPT16H SUZ12 SYN1 SYNCRIP SYNGAP1 SYP SYT1 TAF1 TANC2 TAOK1 TBL1XR1 TBR1 TBX1 TCF20 TCF4 TCF7L2 TEK TET3 TFAP2A TFE3 TGFBR1 TGFBR2 TGIF1 THOC2 THRA TIMM8A TINF2 TLK2 TM4SF20 TM9SF4 TMEM106B TMEM63A TNRC6B TRAF7 TRIM23 TRIM8 TRIO TRIP12 TRPM3 TRRAP TSC1 TSC2 TSPAN7 TUBA1A TUBB TUBB2A TUBB2B TUBB3 TUBB4A TUBG1 TWIST1 UBE2A UBR1 UBTF UPF3B USP27X USP7 USP9X VAMP2 VEZF1 WAC WASF1 WDFY3 WDR26 WDR37 WDR45 WFS1 YAP1 YWHAG YY1 ZBTB18 ZBTB20 ZC4H2 ZDHHC9 ZEB2 ZIC1 ZIC2 ZMIZ1 ZMYND11 ZMYND8 ZNF148 ZNF292 ZNF462 ZNF711 ZSWIM6

Column: 13229_2021_465_MOESM4_ESM.xlsx-Data-Gene
Caption: pdSNV in an ASC102 gene, and no individuals had more than one (Additional file **4**)  Additional file 4: Table S5. List of potentially damaging SNV
Genes (118): ADNP AFF4 AFG3L2 ANK2 ARHGEF9 ARID1B ASXL3 ATRX BRAF BRPF1 BRSK2 CACNA1C CACNA1E CAMK2G CDC42BPB CDKL5 CELF4 CERT1 CHD1 CHD2 CHD8 CNKSR2 CNOT3 CREBBP CUL3 DDX3X DHX30 DIP2A DNM1 DNMT3A DSCAM DYNC1H1 EBF3 EFTUD2 EHMT1 FBXW11 FGFR2 FOXP1 FOXP2 GABRB2 GIGYF1 GLI3 GNAO1 GPC3 GRIA3 GRIN2B HECTD4 HK1 HNRNPH2 IQSEC2 JARID2 KCNB1 KCNMA1 KCNQ2 KDM5B KDM5C KDM6B KIF2A KMT2A KMT5B LRP2 LRRC4C LZTR1 MEF2C MORC2 MTOR MYT1L NAA10 NACC1 NIPBL NR3C2 NUP155 PAK3 PCDH19 PHF21A PIK3CA PIK3R2 POGZ PPM1D PPP1R9B PPP2R5D PPP3CA RALA RORB RPS6KA3 SAMD9 SATB1 SATB2 SCN1A SCN2A SCN8A SETD5 SHANK3 SIN3A SMARCA2 SMARCA4 SMC3 SOX10 SOX2 SOX6 SPRED1 STXBP1 SUPT16H SYNGAP1 TANC2 TCF4 TEK TGFBR1 TNRC6B TRIO TSC1 TUBA1A TUBB4A USP7 WDFY3 YWHAG ZMIZ1 ZMYND8
